Gene lists read by software from the paper's tables and supplementary files (Rummagene). Names were converted to human gene symbols, whatever the organism studied; row order is not kept.

Genes (10): CAT GAA GCA GGT1 GLYAT ITGA2B QPCT SFXN1 TBX1 TGM2
Column: genes-14-01938.nxml--Intergenetic_Nucleotides
Caption: genes (2 rRNAs, 22 tRNAs, and 13 PCGs) and a control region (Figure 1; **Table 1**)  Organization of the mitogenome of L. laticepsGAATACTAAGATTTGCATTCATGCGTTGCAGTATGAGTCTTTTCCTCGGTGGCTTAG

Paper: PMC10606506
